Paper: PMC9873981 (part 13 of 20)
Gene lists read by software from the paper's tables and supplementary files (Rummagene). Names were converted to human gene symbols, whatever the organism studied; row order is not kept.

Column: mmc4.xlsx-BrM_Val8-Hugo_Symbol
Genes (733): A4GNT, ABAT, ABCA10, ABCA13, ABCB10, ABCB5, ABCC5, ACP4, ACRBP, ACSM3, ACSM4, ACTB, ACY3, ADAM9, ADAMTS12, ADAMTS2, ADAMTSL3, ADGRF3, ADGRL3, AFDN, AGFG2, AGMAT, AGPAT3, AHNAK2, AKAP10, AKAP12, ALAD, ALLC, ALPK1, ANAPC1, ANK2, ANK3, ANKDD1A, ANKHD1, ANKRD1, ANKRD10, ANKRD13D, ANKRD31, ANKRD36, ANKRD52, ANKS3, ANO1, APBA3, APOB, APOBEC2, APOBEC3H, APTX, ARFGEF3, ARHGAP23, ARHGAP31, ARHGAP40, ARHGAP45, ARHGAP6, ARHGEF17, ARHGEF5, ARHGEF7, ARID1A, ARPC2, ARPC3, ASCC3, ASCL1, ASGR2, ASXL1, ATAD2, ATAD2B, ATAD3A, ATAD5, ATG16L2, ATG2B, ATN1, ATOSB, ATP11C, ATP12A, ATP2B3, ATP4B, ATP5F1E, ATP6AP1, ATP6V0A4, ATP7A, ATR, ATRIP, AVEN, B3GALNT2, BAIAP3, BCAS3, BCLAF3, BEND2, BMAL2, BMP1, BNC2, BRAT1, BRCA2, BRF1, BRSK1, BSN, C10orf71, C10orf88, C12orf57, C1QTNF3, C1orf167, C1orf54, C2, C2CD2, C3, C4orf17, CA6, CACHD1, CACNA1B, CADPS2, CALB1, CALCR, CAMTA1, CAND1, CAPN1, CARMIL3, CASP8, CBARP, CBFA2T3, CC2D1A, CC2D2B, CCAR1, CCDC74A, CCL11, CCNC, CD177, CD276, CD79A, CD99L2, CDC27, CDCA3, CDH9, CDK2AP2, CELF2, CELF6, CELSR3, CENPP, CEP250, CEP295, CEPT1, CERS4, CFAP54, CFB, CFHR5, CHAMP1, CHD3, CHN2, CIAO2B, CIBAR1, CLASP1, CLCA4, CLEC4A, CLIC6, CLN5, CMTM7, CNTN2, CNTNAP3B, COA6, COG3, COL12A1, COL18A1, COL1A1, COL21A1, COL4A6, COL9A3, CORO7, COX11, CPD, CRACDL, CRNKL1, CRTC2, CRYBG1, CSMD2, CT45A3, CTDSPL, CTTN, CTTNBP2, CUBN, CUTA, CYP11B1, CYP3A7, CYP46A1, CYTH3, DAW1, DCAF8L2, DCBLD2, DCDC2C, DCP1B, DCTN1, DDX10, DDX39B, DEAF1, DENND1B, DENND5B, DGKI, DGKQ, DLX3, DMD, DNAH12, DNAH3, DNAH8, DNAJC18, DOC2B, DOCK10, DOCK2, DOT1L, DRC8, DUSP29, DYNC2H1, EBF1, EBF2, ECSIT, EDC4, EDN2, EED, EEF1D, EEIG1, EFCAB6, EGFLAM, EIF4B, EIF4G3, ELAVL2, EME1, EMG1, EMSY, ENOSF1, ENTR1, EPHA4, ERCC6L2, ERGIC3, ERLIN2, EXOG, EYA1, FAM117B, FAM135A, FAM13A, FAM209B, FAM50A, FAM89A, FAT3, FBN1, FCN1, FCSK, FGF13, FGF4, FGFR4, FKBP11, FLNA, FLT3, FOXA1, FOXO1, FOXP4, FOXRED1, FRMD4A, FRMD5, FRMD8, FRMPD3, FRMPD4, FSIP2, FZD8, GAD1, GAL, GALC, GALK1, GATA6, GCC2, GDAP1L1, GFI1B, GFRA2, GIGYF1, GINS1, GK, GLRX3, GLS, GNL3L, GNPDA2, GPIHBP1, GPR179, GPRASP1, GRID1, GRIK1, GRIPAP1, GRK5, GSDMA, GSDMB, GSDMD, GSK3A, GSN, GUCA1C, GYPB, H1-4, H1-5, HACD4, HADH, HAGHL, HBE1, HBEGF, HCFC1, HDX, HERC2, HIBADH, HIP1, HIPK2, HIRIP3, HMCN1, HOXA4, HOXA7, HSPBP1, HTR1B, HTR2C, HUWE1, HYDIN, IDH3G, IDI1, IFNL2, IGF2BP2, IL27RA, IL2RG, IL33R, ING4, ING5, INTS6, IRS4, ITGAM, ITGAX, ITSN2, JUN, KAT8, KCNK13, KCP, KCTD3, KCTD7, KDELR3, KDM2A, KDM6A, KIAA1614, KIF11, KIF15, KIF20B, KIF4A, KIF6, KIFAP3, KIFC2, KITLG, KLC4, KLHDC4, KLHL12, KLHL4, KLKB1, KRABD4, KRT19, KRT72, KRTAP5-10, KTN1, L3MBTL1, LACTB2, LAMA2, LAMA3, LAPTM4A, LARP1B, LGALS14, LILRB2, LIN28A, LMNB2, LMOD2, LOXHD1, LOXL2, LPP, LRFN1, LRP1, LRRC37B, LRRC75B, LRRK1, LTBP3, LTO1, LZTS3, MAGEA12, MAGEC1, MAGI2, MAJIN, MAP2K5, MAP3K9, MAPK14, MASP1, MATK, MCM2, MCU, ME3, MED18, MEI1, MEIS3, MICAL2, MICAL3, MKS1, MLXIPL, MON1A, MRE11, MRPL21, MRPL36, MRPS31, MSI1, MT-ND1, MTCL1, MTMR8, MTR, MTRR, MTUS1, MUC12, MUC4, MYH15, MYH4, MYH7B, MYH9, MYO10, MYO15A, MYO1C, MYOM3, MYPN, NAA15, NAALADL1, NACAD, NAT10, NBEA, NBPF12, NCOR1, NEB, NEK4, NF2, NFKBIZ, NID1, NIPA1, NKAP, NLRP4, NME4, NMNAT1, NMNAT2, NOL10, NOS1, NPC1, NPIPB15, NR4A2, NR4A3, NRG1, NSF, NSMAF, NUFIP2, NUP85, NVL, NYNRIN, OBSCN, ODAD3, OGFOD3, OPN1LW, OR4C3, OR6K3, OR7D2, ORAI3, OVGP1, PAN2, PAPOLB, PAQR5, PARP4, PCDH11X, PCDH15, PCDH19, PCDHA6, PCDHA9, PCDHB12, PCDHB5, PCDHGB1, PCNX2, PCNX3, PCP4L1, PCTP, PDE3A, PEDS1-UBE2V1, PEG3, PEMT, PEX1, PHACTR3, PHF12, PHLDB2, PHLPP1, PIK3CB, PIR, PITRM1, PKHD1, PKHD1L1, PKP4, PLA2G4A, PLCXD1, PLEKHG1, PLEKHM3, PLG, PLK2, PLPPR2, PLXNA3, POLQ, POLRMT, POMK, POT1, PPFIA1, PPIL2, PPP1R15B, PPP2R5B, PPP4R1, PPP4R4, PRADC1, PRAG1, PRAMEF18, PRCC, PRDM5, PRKAR2A, PRKCA, PRKCQ, PRPS1, PRR16, PRRC2A, PRUNE2, PSD3, PSMC4, PSMD3, PSPC1, PTGDR2, PTK2, PTPRG, PTPRT, PXDN, PYGB, RAB11FIP3, RAB37, RAD51B, RALGDS, RANBP17, RASA3, RASAL1, RASSF5, RBBP8, RCE1, RCL1, REEP3, REEP5, RET, REV3L, RFPL4A, RFTN1, RGL1, RIOX2, RIPK4, RIPPLY3, RNF112, RNF41, RPGRIP1, RRAGB, RTTN, RUNX2, RYR1, RYR2, RYR3, SACS, SAMD3, SBDS, SCNN1D, SDK1, SEMA3A, SEMA4A, SEMA4C, SEPTIN7, SERHL2, SERPINI1, SEZ6, SFI1, SGCA, SH2B1, SH3GLB2, SHANK2, SHOX, SIAH3, SIDT1, SIRT1, SLAMF9, SLC10A3, SLC10A4, SLC12A5, SLC22A14, SLC22A4, SLC25A3, SLC2A13, SLC2A8, SLC36A1, SLC49A4, SLC7A1, SLC8B1, SLCO4C1, SLITRK2, SLITRK3, SLX4, SMC1B, SMG1, SMG9, SMYD3, SNRPA, SNX12, SOX11, SOX3, SPAG17, SPART, SPATA31A1, SPDYE16, SPPL2B, SPSB1, SPTA1, SPTAN1, SPTBN1, SRCIN1, SREBF2, SSC4D, STAC2, STK31, STRBP, STS, SUB1, SYAP1, SYN3, SYNE2, TACC2, TAS1R1, TBATA, TBL2, TCEANC2, TCF7, TENM3, TENT4A, TESK1, TESMIN, TEX11, TEX15, TFIP11, TFRC, TGFA, THSD7A, TIAM1, TICRR, TJP2, TLN1, TMC2, TMC6, TMC7, TMEM117, TMEM132D, TMEM209, TMEM232, TMEM240, TMEM248, TMEM45B, TMEM68, TMEM94, TMPRSS11F, TNS1, TOPBP1, TP53BP1, TP73, TPK1, TPTE, TRDN, TRIM16, TRIM22, TRIM49B, TRIM7, TRMT10A, TRPM1, TRPM7, TSKU, TSPAN33, TTBK1, TTI2, TTN, UBA1, UBAC2, ULK2, UNC45A, USP16, USP32, USP4, USP42, UTP25, VCAN, VDR, VEZF1, VILL, VMAC, VPS13B, VPS41, VRK3, WBP1, WDR11, WDR13, WDR33, WDR93, WNK1, WNK2, WNT9A, WRN, XRN1, XYLT1, YIF1A, YTHDC2, ZAN, ZBTB16, ZCCHC8, ZFP42, ZFP92, ZFYVE26, ZMYM3, ZNF140, ZNF230, ZNF236, ZNF263, ZNF280C, ZNF296, ZNF335, ZNF33A, ZNF385B, ZNF415, ZNF423, ZNF512, ZNF587B, ZNF609, ZNF613, ZNF615, ZNF699, ZNFX1, ZSCAN21, ZZEF1

Column: mmc4.xlsx-BrM_Val9-Hugo_Symbol
Genes (443): ABCC4, ABTB3, ACACA, ACE2, ACP4, ADAM12, ADAM32, ADAMTS18, ADAMTS20, ADCY7, AFP, AGAP3, AKTIP, ALDH18A1, ALDH1L1, ALPG, ANKRD28, ANKRD36, ANKRD36C, AOAH, APAF1, APBB2, ARHGAP10, ARHGAP25, ARHGEF26, ARHGEF6, ARL13B, ARL8B, ARSH, ASH1L, ATM, ATP11A, ATP13A5, ATP2C1, ATP6AP1, ATP6V0A4, ATP7A, ATP8A1, B9D1, BAZ1A, BBS9, BCAM, BCAT1, BDP1, BEX2, BIN2, BMAL2, BROX, BTG3, BTN2A1, C11orf87, C12orf57, C1QTNF9, C1QTNF9B, C2orf69, C6, CACNA1C, CALHM6, CAPN7, CASZ1, CAVIN2, CAVIN3, CCAR1, CCDC13, CCDC148, CCDC27, CD19, CD79A, CENPL, CENPT, CFAP410, CFAP61, CFAP70, CHD6, CHEK2, CIITA, CIMAP1B, CLYBL, CNDP1, CNIH2, CNIH3, CNOT1, CNOT12, CNOT9, CNTN4, COL14A1, COL16A1, COL18A1, COL25A1, COL4A5, COPRS, COPS7B, CORO7, COX7A2L, CPAP, CR2, CRTAP, CSMD2, CTAGE1, CTCFL, CUBN, CWC25, CXorf65, DCLRE1C, DDX4, DENND2B, DENND2C, DHCR24, DIAPH2, DIP2B, DNAH12, DNAH14, DNAJC13, DOP1A, DPH1, DSE, DYNC2H1, ECE2, ECH1, ECT2, EDRF1, EFCAB11, EFCAB3, EGFR, EIF3L, ELAPOR2, ENG, EP400, EPB41L1, EPHB4, EPS8L2, ERBB2, ERBB3, ERBB4, ERN1, ESPL1, ESR1, ETAA1, ETV2, EXOC3L1, EZH1, FADD, FAM13B, FBN3, FBRSL1, FBXL2, FBXO47, FCGBP, FGF4, FLNB, FLRT3, FRG2C, FUBP3, GABRB1, GALNS, GALR1, GANAB, GARIN1A, GCC2, GLRX2, GNAT1, GP2, GUCA2A, GUCY2C, GYS1, GYS2, H2AC25, H4C11, H4C8, HENMT1, HERC4, HIF1A, HIP1, HOXA7, HPS6, HSD3B7, HSPA4, HTR6, HTRA3, HTRA4, HYDIN, IER2, IFNA4, IGF2R, IMPDH2, INTS6L, IPO11, ITGA7, ITGAM, ITIH1, ITIH6, KARS1, KCNH7, KCNQ2, KIF26B, KITLG, KLC4, KLK1, KMT2C, KPNA7, KRAS, KRCC1, KREMEN2, KRT23, LAMA1, LAMTOR1, LARP1, LASP1, LILRB1, LMX1B, LRIT2, LRP8, LRRC36, LRRFIP2, LTO1, LYST, MALRD1, MAOA, MBD5, ME3, MED12L, MEGF8, MFAP3, MGAM2, MIA2, MKRN2, MMAB, MROH2B, MT-ND1, MT-ND3, MTMR11, MTOR, MUC17, MUC5AC, MYD88, MYH1, MYH11, MYO1H, MZT2B, NALCN, NAPA, NAT16, NDUFS4, NEDD4L, NF1, NHLRC3, NPSR1, NSD3, NTN3, NUP210, NUP58, ODAD2, OPTN, OR10H5, OR10Q1, OR9A2, OTUD5, P2RX6, PABPN1, PACS1, PAMR1, PCGF2, PCK2, PDE2A, PDE6D, PDIA6, PEX11G, PFAS, PHETA1, PHGDH, PI4KA, PIK3C2G, PIK3CA, PITRM1, PKD1, PLCG1, PLXDC2, PLXNB1, POLA1, POLR2C, PPFIA1, PPIL3, PPP1R3A, PQBP1, PRKCSH, PROSER1, PRPF18, PRPF4, PRPF8, PRR7, PRSS12, PRSS16, PRSS36, PRXL2A, PSG1, PSMD3, PTEN, PTK2, PTPRA, RAG2, RANBP10, RAPGEF6, RASSF10, RASSF2, RBM20, RC3H1, REN, RFX6, RGPD4, RHBDF1, RHOT1, RIC8B, RICTOR, RNF180, RPF1, RRAGC, RTEL1, RYR1, RYR2, RYR3, SART1, SBNO1, SCML1, SCNN1G, SDCBP2, SEC61A2, SELENBP1, SEMA6A, SERPINB3, SERPINF2, SETX, SEZ6L2, SH3KBP1, SIGLEC1, SIGLEC9, SKAP1, SKI, SLC12A5, SLC17A8, SLC24A3, SLC25A16, SLC25A48, SLC34A2, SLC35B2, SLC37A1, SLC5A2, SLC5A6, SLC7A9, SLC9C1, SLCO1B3, SLF1, SLX4IP, SMAD2, SMARCA2, SNX14, SNX6, SPAG4, SPAG5, SPHKAP, SPINK14, SPMIP8, SPTBN4, SRSF7, ST3GAL6, STAM, STK11IP, SUN2, SYNCRIP, SYNE4, TAAR8, TADA2A, TAF3, TAS1R1, TASOR2, TBX3, TENM1, TESMIN, TEX14, THSD4, TIGD6, TIPRL, TJP2, TLK1, TLN1, TM2D2, TMED9, TMEM132B, TMEM132D, TMEM14A, TMEM151A, TMEM234, TMPRSS11B, TMPRSS6, TNIP3, TNK1, TNNI1, TNNI3K, TNPO3, TP53, TPCN1, TRAPPC12, TRAPPC8, TRIM14, TTLL6, TTN, TXLNB, TYMP, UBC, UBE2I, UBE2NL, UBR5, ULK2, UNC13B, UPF2, URB2, USP17L22, USP3, USP49, USP8, UTP6, VN1R4, VPS33B, VPS54, WDFY3, WDR33, WDR64, WNT5B, XAB2, XIRP1, ZAP70, ZAR1, ZC3H18, ZEB2, ZFP28, ZNF155, ZNF275, ZNF385D, ZNF43, ZNF454, ZNF534, ZNF549, ZNF730, ZSWIM6

Column: mmc4.xlsx-BrM_Val10-Hugo_Symbol
Genes (568): AASDHPPT, ABCA7, ABHD12, ABI3BP, ACAD9, ACTB, ADAM9, ADAMTS17, ADAMTSL1, ADAMTSL2, ADAMTSL3, ADCK2, ADCY8, ADGRB3, AFG2B, AGXT2, AK7, AKAP17A, ALDH4A1, ALLC, ALX1, ANKRD13B, ANKRD17, ANKRD36C, ANKS3, ANO7, ANXA2, AOC2, APC2, APPL2, AR, ARFGEF3, ARID1A, ARID2, ARPP21, ASAH1, ASH1L, ASNSD1, ATF6B, ATP13A1, ATP1A2, ATP1A3, ATP5IF1, ATP6V1B2, ATXN2L, ATXN7L2, AVIL, BAHCC1, BANP, BBS7, BEAN1, BICRA, BIRC3, BKGD, BLTP2, BMP1, BOC, BRF1, BRWD1, BTN3A3, C19orf67, C1GALT1C1L, C1orf105, C22orf39, CACNA1A, CACNG1, CADM1, CAMK1G, CANX, CAP2, CAPN9, CARD6, CBL, CCDC137, CCDC60, CCT6A, CD79A, CDC25B, CDH1, CDH11, CDH6, CDK12, CDK2AP2, CDK5RAP2, CDKN2A, CELA3B, CELF3, CELSR1, CENPT, CEP104, CERCAM, CFAP276, CFAP54, CFAP65, CHRND, CHST5, CITED1, CKAP5, CLEC4F, CMC1, CMTM1, COA3, COL11A1, COL14A1, COL18A1, COL19A1, COL1A2, COL6A3, COLEC11, COMMD7, COPG2, CORO1A, CORO6, COX19, CPAMD8, CPLANE1, CPO, CRISPLD1, CROCC, CSMD2, CSMD3, CTAGE1, CTNNA1, CUX1, CYB561A3, CYP11A1, CYP4F2, CYP4F3, DAPP1, DCST1, DDB1, DENND4A, DGKG, DIABLO, DIAPH2, DIDO1, DIP2A, DMD, DNAH17, DNAH3, DNAH7, DNAI3, DNAJA2, DNAJC13, DNAJC16, DNAJC21, DNASE1L2, DOCK11, DPAGT1, DPP3, DRC5, DSC3, DYNC1I2, E2F5, EBF4, EFR3A, EIF2AK2, EIF3G, ELAPOR2, ERCC4, ERCC6L2, ERMP1, EXTL2, EYA1, FAABTP, FADS2, FAM153A, FANCD2, FASN, FAT2, FBXL20, FBXL8, FCAMR, FER1L6, FGD6, FGF11, FGF21, FRAT1, FRMD4B, FSD2, FTCD, FUT9, GALNT6, GALNTL5, GALNTL6, GBP3, GIGYF2, GJA8, GJB5, GLDC, GLI3, GMFG, GMIP, GNAO1, GNAS, GNB2, GNPTG, GOLGA8J, GON4L, GOT2, GPAT3, GPC5, GPD1, GPR50, GRB10, GRHL2, GRIN2A, GRK2, GSDMA, GSTA3, GTF2H1, H3C10, HCN1, HDAC5, HEXD, HFM1, HGS, HHATL, HK3, HLA-E, HMCN1, HOOK1, HSPD1, HTR1A, HTRA2, HTRA4, IARS1, IDUA, IFT140, IL1RN, IL6ST, INHBA, INIP, INPP5B, INTS3, INTS8, IP6K3, ISLR2, ITGA6, ITGAX, ITIH3, ITPKC, IWS1, KCNMB2, KCNU1, KCP, KCTD10, KHK, KIAA0408, KIF13A, KIF16B, KIF1B, KIF23, KIF2C, KIF6, KIT, KPNA7, KRT6B, LAMB1, LEO1, LEPR, LGMN, LIAS, LILRA6, LIMK1, LIN54, LNPEP, LPCAT4, LPGAT1, LRP2, LRRC56, LRRCC1, LRRIQ1, LSM12, LUZP4, M6PR, MAF, MAN2B2, MAPKAPK3, MARK4, MASP2, MAT2B, MATK, MAZ, MBTPS1, MCF2, MCM8, MFF, MGAM, MICAL3, MIEN1, MLF1, MMP27, MMP8, MPDZ, MRC2, MROH2B, MSH5, MSMO1, MT-ND3, MT-ND4, MT-ND5, MTHFD2, MTMR9, MTOR, MTX1, MUC12, MYB, MYBPC2, MYLK, MYPN, MYRIP, N4BP1, NABP1, NAPSA, NBAS, NBPF10, NBPF6, NCKAP1L, NEB, NET1, NFATC3, NFKB2, NFKBIE, NLRC5, NMD3, NMUR1, NOL11, NOM1, NPBWR1, NPHP3, NRBP2, NRXN1, NRXN2, NSD1, NT5C1A, NUCLEOLIN, NUDC, NUP133, NUP160, NUP188, NUP214, NUP98, NUTM1, NYAP2, OBSL1, OCM, OCM2, OLFM4, OPALIN, OPRD1, OR10H5, OR4X2, ORMDL3, OSBPL5, OTOA, PAQR7, PARD3, PAX8, PBK, PCBP2, PCDHA13, PCDHA7, PCDHGB3, PCK1, PCLO, PCNT, PDCD11, PDIA6, PDLIM7, PDRG1, PDXDC1, PEAR1, PFDN2, PHC2, PHETA2, PHF20L1, PHLDB1, PHOX2A, PIBF1, PIGG, PIGU, PIP4P2, PKHD1L1, PLA2G4A, PLEKHA1, PLEKHG2, PLXNA2, PLXNA3, PMFBP1, POC1A, PODN, PODXL, POLR2L, POLR3GL, POM121C, POMGNT1, POT1, POU3F4, PPCDC, PPP4R3B, PRDM16, PREP, PRG3, PRIM2, PRKAG2, PRKDC, PRORP, PRPH2, PSMC1, PSMF1, RAB11FIP1, RAB25, RAB4B, RAB8B, RAG1, RALB, RALBP1, RBBP6, RBM26, RBM8A, RCOR1, REV3L, RFC2, RFXAP, RGPD1, RIF1, RINT1, RNASEH2B, RNF185, RNF19A, RPGRIP1L, RPL22L1, RPL23, RPN2, RPS11, RPS3, RPS6KB2, RRM2B, RRP12, RTN4RL1, RYK, RYR2, SACK1B, SACK1G, SAMHD1, SASH1, SCAF8, SCN5A, SCN7A, SDC1, SDK1, SECISBP2L, SEPTIN5, SETDB1, SF3B1, SFXN2, SGIP1, SHH, SHROOM4, SIGIRR, SIRAL1, SLC1A4, SLC26A6, SLC2A1, SLC6A7, SLC7A11, SLCO1B3, SMARCA1, SNED1, SNRNP40, SOAT1, SORD, SOX3, SPAG9, SPHKAP, SPIDR, SPSB3, SRP72, SRRM2, ST18, ST8SIA1, STARD3, STK31, STK32B, STKLD1, STXBP4, SUCLA2, SUCNR1, TAF2, TAS1R3, TBC1D1, TCP11, TENT4B, TFAP2A, TFE3, TFRC, TGM3, THBS2, THBS3, THEM4, TIA1, TICRR, TLK1, TLR1, TM4SF19, TMEM121, TMEM253, TMEM44, TMX2, TNFRSF14, TOR1AIP1, TP53, TPBGL, TPT1, TREM1, TRIM24, TRIM49B, TRIP10, TRIP4, TRPM1, TSPOAP1, TSPYL4, TTC3, TTLL6, TTN, TXNL4B, UACA, UFSP2, UGT8, UNC13B, UROC1, USH2A, USP37, USP40, USP42, UTP11, UTP4, VAT1L, VEGFC, VEZT, VPS13A, VPS13D, VPS37A, WBP1L, WBP2NL, WDR45B, WRNIP1, WT1, WWC3, XAB2, XKR4, XPOT, YLPM1, ZCCHC8, ZDHHC11, ZMYND8, ZNF264, ZNF3, ZNF300, ZNF346, ZNF469, ZNF548, ZNF630, ZNF695, ZNF764, ZNF81, ZNF860

Column: mmc4.xlsx-BrM_Val11-Hugo_Symbol
Genes (322): ABCA5, ABCD1, ACTN3, ADAD1, ADAM23, ADAMTS13, ADAMTS18, ADAMTS19, ADAMTSL3, ADCY1, ADCY10, ADCY6, AEN, AHNAK, AMOTL1, ANK2, ANKRD11, ANKRD27, ANKRD33B, ANKRD36, ANPEP, APC2, APOA5, ARHGEF28, ARSK, ASH1L, ATRX, BAZ2A, BBS7, BCL7C, BIRC5, BORA, BRSK2, C2CD2, C8orf48, CACNG7, CAMK2D, CAMTA2, CATSPERT, CCDC3, CD5, CDC23, CDC42, CDC42BPB, CDKN3, CELF3, CELSR2, CENPU, CEP192, CEP95, CFAP54, CHAT, CIB2, CLEC18B, CLIP2, CLRN3, CLXN, COL4A6, COL6A2, COL7A1, COL9A3, COPA, CPA5, CPS1, CREB3L1, CYP7B1, DCAF17, DCUN1D4, DDX47, DENND2A, DHX9, DNAH14, DNAH17, DNAJB14, DNMBP, DNPH1, DOT1L, DPP9, DRAM1, EDEM3, EGFR, ELAVL1, EMID1, EML3, EML6, ENO2, EP400, EPRS1, ESR1, EYA1, FAM153A, FAM178B, FAM20C, FBXO11, FCRL2, FHL1, FRG2C, FYB1, GAL3ST1, GARIN2, GATA3, GJB7, GMNC, GOLGA3, GOLGA4, GOLGA8M, GPR20, GPRASP3, GRIPAP1, GTF3A, GTF3C2, GTF3C4, H3-4, HECTD4, HEXB, HIPK2, HIRA, HLCS, HMGB3, HNRNPH1, HNRNPM, HS3ST4, IL22, IL2RG, INTS1, INTS6L, IQCN, IRX4, ITFG1, ITGAV, ITPR1, ITPR3, JARID2, KCNB2, KCTD15, KIAA0586, KIAA1210, KIF26B, KIF27, KIR3DL2, KLF17, KLHDC8A, KLHL25, KLK13, KMT2C, KMT2D, KMT2E, KPNA3, KRTAP10-10, LAMA1, LAMB2, LBX2, LDHAL6A, LECT2, LHX6, LMF1, LRBA, LRP1B, LRRC49, LRRK2, LSAMP, LTBP4, LY75, MACF1, MAGEB17, MAGI1, MAN2C1, MAP2K5, MAP2K6, MAP4K4, MAP7, MCF2L, MED13, MELK, MMUT, MROH2B, MT-ND4, MTMR8, MUC5B, MXRA5, MYH3, MYO18A, MYO7A, MYOF, MYRF, NBPF1, NBPF12, NBPF14, NEB, NFIX, NHERF2, NIN, NNT, NR2E3, NUDT4, NUDT8, NUFIP2, NUP133, NYAP2, OCM, OGA, OGFR, OR2T3, OSR2, OTOF, OTP, PAPPA, PCBP4, PCDH15, PCDHGA12, PECAM1, PER1, PIK3CA, PKD2L2, PKLR, PLCB1, PLEKHA1, POGZ, PPP4R2, PREX1, PRKCA, PRMT9, PRSS2, PRTFDC1, PSG7, PTPN20, PTPRQ, PTPRZ1, RAB19, RAPH1, RAX2, RBPJL, REG3A, RHBG, RIMS2, RNF19A, RNF213, ROBO1, RPS27A, RRP1B, RS1, RUNX1T1, SAE1, SCLY, SCN10A, SCN11A, SCN2B, SCNN1B, SCPEP1, SDHC, SERPINB8, SGCG, SHMT1, SHROOM2, SI, SIGIRR, SIRPA, SIRT1, SLC25A22, SLC30A1, SLC35B1, SLCO1A2, SLFN12, SLITRK3, SLITRK4, SORCS2, SP3, SPATA17, SRC, SSH3, SSR3, SSTR4, STARD13, STAU1, STAU2, SYNPO, TBX2, TBX4, TCP1, TEKTL1, TET1, TINAGL1, TKT, TMEM59, TNKS2, TNNT2, TNS1, TPGS2, TRAPPC13, TRIM51, TRIM58, TRPM1, TSEN15, TTC6, TTYH3, TULP2, UGGT2, USP20, USP32, USP40, VPS13A, VPS33B, VPS9D1, VWF, WASHC4, WDFY3, WDR43, WDR97, WNT6, XKR4, ZDHHC15, ZFC3H1, ZFHX3, ZNF211, ZNF395, ZNF510, ZNF648, ZNF714, ZNF717, ZNF728, ZNF775, ZNRF1

Column: mmc4.xlsx-BrM_Val12-Hugo_Symbol
Genes (445): ABCC4, ABCC8, ACACB, ACE2, ACKR2, ACTB, ACVR1C, ADA2, ADH1A, ADH1B, AGMO, AMDHD1, AMOTL2, AMPD1, ANKH, AP2B1, APBB2, APC2, ARHGAP6, ARMC10, ARMCX4, ARNT2, ASGR2, ASPH, ASTN1, ATP6V1B1, ATP8B1, ATPSCKMT, AZU1, BANP, BIN3, BLNK, BMPER, BOK, BOLL, BTNL2, BUB1, C2CD3, C5, CA7, CABIN1, CABP5, CACNA1A, CACNA1E, CACNA1H, CACNA1S, CACNA2D2, CACNB1, CARNS1, CATSPERD, CBX2, CD22, CDC42BPG, CDON, CDYL, CELSR3, CENPF, CEP126, CFAP299, CHIT1, CIMIP1, CLCA2, CNTROB, COL13A1, COL18A1, COL22A1, COL26A1, COL4A3, COL5A2, COL6A1, COL6A6, COMT, COQ8A, CPNE6, CRELD2, CSMD3, CTR9, CTSG, CTTNBP2, CYB5R4, CYP4F11, CYSRT1, DAPL1, DDHD1, DDI1, DGAT2, DGCR2, DHCR7, DHX15, DHX33, DIPK2B, DISC1, DLG2, DNAH14, DNAH3, DNAH7, DNAJC10, DNHD1, DOCK9, DPP6, DPPA4, DRC4, DST, DUSP15, DYNC2H1, DYNLT2, DYRK1B, DYSF, ECM2, EIF4G1, EIF5B, ELL3, ELOVL4, EMC10, ENOX1, EPHA8, ERAP2, ERBB4, ERGIC3, ERO1B, ESR2, EVC2, F13A1, F9, FADS6, FAM187B, FAM217B, FANCB, FASTKD4, FERMT3, FEV, FLG, FLNA, FNIP2, FOCAD, FOXD4, FOXN4, FRY, FRYL, GABRA3, GALNT15, GCAT, GCGR, GFUS, GJA8, GLIS3, GORAB, GPAT3, GPC3, GPC5, GPLD1, GPR162, GPRIN3, GREB1L, GRID2, GSDMC, GSTM3, GTPBP10, GYS2, H4C2, HAUS5, HEPACAM2, HK2, HMCN1, HMGCL, HNF4A, HSPA2, HTR3C, ICAM3, IDH2, IDO2, IDS, IGFN1, IGSF10, IGSF3, IGSF9B, IL12RB1, IL20RA, ILDR1, INSC, INSRR, ITGA5, ITPR2, JMJD7-PLA2G4B, JPH2, JRKL, KCNC2, KCNG4, KCNK9, KDELR1, KDM5B, KDM6A, KIF13A, KIF6, KIR2DL1, KIR3DL1, KLHL8, KMT2A, KMT2D, KRABD5, KRT80, LARS1, LCOR, LGALS14, LHFPL1, LIN52, LINGO4, LPA, LRRC63, LUC7L, MAGED1, MALRD1, MAOB, MAP3K9, MARCHF10, MCEMP1, MCRS1, METAP1, MGAT5, MICALL2, MKI67, MME, MMP2, MPRIP, MRGPRF, MRGPRX2, MT-CO2, MTMR6, MTSS2, MTUS1, MUC12, MUC17, MUC7, MYLK3, MYO15A, MYO3A, MYO5C, NAA35, NAAA, NAV1, NCAM1, NCLN, NDUFA13, NEB, NECTIN3, NEK1, NFASC, NFIB, NHERF2, NID1, NLRP2, NOX4, NPLOC4, NPR1, NRXN1, NRXN3, NSF, NT5C1B, NTM, NUP205, NUP50, NWD1, OGFOD2, OR10C1, OR2L5, OR2L8, OR4L1, OR51D1, OR52R1, OR6K3, OR6Y1, OSBPL9, OSTN, OTOA, OTOG, PACS1, PADI2, PAFAH2, PAPLN, PARVG, PATJ, PAXBP1, PBRM1, PBXIP1, PCDH15, PCYT1B, PDZD4, PEG3, PEX13, PHACTR4, PHEX, PHF20L1, PIAS1, PIGT, PIK3C2A, PIK3CG, PKDREJ, PLA2G4F, PLB1, PLCG2, PLXDC1, PNLDC1, POLR2C, POLR3A, POU2F2, PPFIA4, PPFIBP2, PPM1M, PPP1R3C, PREX2, PRKCD, PRPF6, PSMB7, PSMB8, PSMD1, PTH1R, PTTG1IP, PYCR2, QRICH2, RAB11B, RABGAP1, RALBP1, RASAL1, RB1, RBM34, RBM4B, RBMS3, RC3H1, REDIC1, REPS2, RFX8, RGS11, RGS16, RHBDD3, RHCE, RHPN1, RIC3, RIIAD1, RIOK1, RIPK3, RND3, RNF114, RNPEPL1, RPL3, RPS27A, RTEL1, RYR1, RYR2, SACM1L, SCD, SCN9A, SDC2, SDR9C7, SEC13, SELP, SEPTIN14, SFI1, SI, SIPA1L1, SLC12A6, SLC26A9, SLC7A10, SLC8B1, SNTG1, SPANXB1, SPATA13, SPINK5, SPTA1, SRGAP2, SUGCT, SULF1, SUMF2, SYBU, SYCP2, SYNDIG1, TAF1, TAMM41, TARS2, TBC1D16, TCHHL1, TDRD6, TDRD9, TG, TGFBI, TIMM8A, TLE6, TLK2, TMC3, TMEM102, TMEM165, TMEM200C, TMEM209, TMEM212, TMEM250, TMEM254, TMEM255A, TMEM266, TMPRSS13, TOGARAM2, TOLLIP, TOM1, TOP3B, TP53, TPRG1, TRAF7, TRAK2, TRAM2, TRIM46, TRIM64B, TRIP13, TSPEAR, TSPOAP1, TTC14, TTLL2, TXLNG, UBASH3B, UBR2, UBR4, UCK2, UGT3A1, UHMK1, ULK2, USP17L1, VIPR2, VPS50, WDPCP, WDR27, WDR4, WNT6, XAGE2, XYLT1, YIF1A, ZBED6, ZC3HAV1L, ZFAT, ZFYVE27, ZMYM5, ZNF133, ZNF492, ZNF536, ZNF709, ZNF723, ZNF835, ZSCAN20, ZZEF1

Column: mmc4.xlsx-BrM_Val13-Hugo_Symbol
Genes (234): AAMDC, ACO2, ADGRG4, AFM, AGTR1, AKNAD1, ALDH7A1, ANO3, APC, AQR, ARAF, ARRB1, ATG7, ATM, ATP13A2, ATP6V0C, ATR, AURKC, BIRC2, BPIFB4, BRWD3, BTN2A2, C12orf42, C3, CA5B, CADM4, CALCRL, CD109, CD36, CD93, CDH22, CDH3, CEACAM20, CENPP, CEP295NL, CFAP54, CFH, CIC, COL4A1, COLEC10, CORO2B, CPB2, CREB5, CRYBB1, CSTF2, CTSD, CUL2, CYRIB, DAPK1, DCLRE1A, DDX11, DDX27, DISC1, DIXDC1, DLG4, DOCK7, DOLPP1, DPP6, ECT2, EGFLAM, EIF2A, EIF4E2, EIPR1, ELOVL7, EMCN, ENGASE, EPHA7, ERBB3, FAM13C, FAM9A, FANCC, FAT1, FAT3, FBXL17, FBXW2, FGF10, FLOT2, FLT4, FUBP3, GABRA5, GATA3, GBP7, GLT8D1, GOLGA6L9, GRIK3, GRTP1, GYPA, GZMB, HCAR3, HCN1, HECTD4, HGS, HIVEP2, HSH2D, HTR3B, HUWE1, IFT80, IPO13, ITGB4, ITIH5, ITIH6, KARS1, KCNU1, KHDC1L, KIAA1210, KIF9, KLHL34, KLHL7, KRT86, LAP3, LARP4, LRP1, LRRC1, LRRC43, LSP1, MAGEC3, MAML3, MAN2A2, MAP3K2, MDN1, MIER3, MS4A3, MSTN, MT2A, MTNAP1, MYH13, MYLK2, MYO1A, MYO1C, MYRIP, NADK, NBAS, NF1, NFRKB, NKAIN3, NLRC3, NOXRED1, NPM1, NRXN1, NUCLEOLIN, NXT1, OBSCN, OR13C9, OR1S2, OR2T2, OR4L1, OR51G1, OSBPL11, OTUD6B, P2RX6, P2RX7, PCNX3, PIK3CA, PIP4P2, PITPNM1, POLR2A, POPDC2, POT1, PRAMEF14, PSTK, RABL6, RASGRF1, RBFOX3, RBKS, RHOB, RHOT2, RNF216, ROBO1, RPS8, RTN4, RXYLT1, RYR1, RYR3, SACS, SATB2, SCFD2, SCN2A, SCRIB, SEMA4A, SIL1, SLAIN1, SLC13A2, SLC17A8, SLC29A1, SLC35B4, SLC36A1, SMAD4, SMARCC2, SPAM1, SSX2B, STARD8, STK32B, STS, STXBP4, SULF1, TAB3, TAS2R14, TBC1D23, TCF7L2, TCOF1, THAP9, TKFC, TLN1, TMC1, TMEM144, TMEM208, TMEM37, TNPO1, TOP2A, TRIM46, TRIM5, TRIP11, TRPM7, TSN, TTLL6, TTN, TTYH3, UBE3B, UBQLN4, USP10, USP37, VARS2, VAX2, VGLL3, VPS53, WDR12, XPNPEP3, YKT6, ZDHHC6, ZFPM2, ZNF343, ZNF430, ZNF479, ZSCAN5B

Column: mmc4.xlsx-BrM_Val14-Hugo_Symbol
Genes (1011): AAK1, ABCA6, ABCB11, ABCB5, ABCC5, ABCC9, ABCG5, ABHD2, ABI3BP, ABTB1, ACADSB, ACSL6, ACSM5, ACTN2, ACTN3, ADA2, ADAM18, ADAM23, ADAMTS10, ADAMTS12, ADAMTS14, ADAMTS16, ADAMTS17, ADAMTS19, ADAMTS3, ADARB2, ADCY2, ADCY5, ADCY8, ADGRA1, ADGRF4, ADGRL3, ADGRV1, ADPRHL1, AEBP1, AFM, AGBL1, AGK, AGPAT4, AGTPBP1, AHNAK2, AHSA1, AKAP9, AKNAD1, ALCAM, ALDH1A2, ALDH8A1, ALK, ALMS1, ALOX12, AMPD1, AMPH, AMT, ANHX, ANKDD1B, ANKFN1, ANKRD23, ANKRD30B, ANKRD46, ANO7, ANO9, ANP32E, ANXA8L1, APC, AQP4, AQR, ARAP2, ARHGAP22, ARHGAP23, ARHGAP32, ARHGEF12, ARHGEF4, ARID3A, ARL17B, ARRB1, ASB5, ASIC2, ASPH, ASTN2, ASXL1, ATAD2B, ATAD3C, ATAD5, ATG2A, ATP10B, ATP1A2, ATP6V0A2, ATP8B4, AUTS2, BAZ2B, BCAS4, BCLAF1, BEND4, BEST2, BICC1, BIN1, BKGD, BMP1, BRAT1, BRCA1, BRCA2, BRD2, BRINP3, BSG, BTN3A3, C10orf67, C10orf90, C11orf52, C11orf71, C11orf86, C12orf75, C2orf66, C4orf54, C6, C8A, C8orf34, CA2, CACNA1B, CACNA1C, CAD, CADM1, CADM3, CADPS2, CALY, CAMK1G, CAMTA1, CAND1, CARD11, CASP7, CASP9, CATSPERB, CATSPERE, CC2D2B, CCDC93, CCKBR, CCND2, CCNT1, CCSER1, CD248, CD86, CD96, CDC123, CDC20, CDC42EP4, CDC45, CDH11, CDH12, CDH18, CDH6, CDH9, CDHR2, CDHR3, CDK15, CDK5RAP2, CDRT15, CEBPA, CEBPD, CEP131, CEP290, CFAP161, CFAP221, CFAP47, CFAP69, CGREF1, CHD6, CHD7, CHMP3, CHN2, CHRNA1, CIMIP2C, CKB, CLDN25, CLN5, CLRN3, CLSTN2, CMKLR1, CMYA5, CNBD1, CNNM1, CNTN5, CNTNAP3B, CNTNAP4, COA8, COL11A1, COL12A1, COL18A1, COL19A1, COL1A2, COL22A1, COL24A1, COL4A5, COL5A1, COL5A2, COL6A2, COL6A3, COL6A5, COL6A6, COL7A1, COL8A1, COX6B2, CPEB1, CPSF1, CRACDL, CRACR2B, CRB1, CREB3L1, CRHBP, CRMP1, CSH1, CSMD1, CSMD2, CSMD3, CSPG4, CSPP1, CTC1, CTCFL, CTNNA2, CTNNA3, CTTNBP2, CUBN, CYBB, CYLC1, CYP2E1, CYP2F1, CYP4F11, CYP4F2, DAB2, DACH1, DCAF12L1, DCAF4, DCDC1, DDTL, DDX3X, DEFB115, DENND11, DENND1A, DENND4B, DEPDC1, DET1, DGKI, DGKQ, DHX29, DICER1, DIO2, DIS3L2, DLG2, DLGAP1, DLX6, DMP1, DNAH14, DNAH6, DNAH8, DNAH9, DNAJC5G, DNPEP, DPYD, DRC2, DRC5, DRD2, DST, DYSF, ECE2, EGF, EIF2AK4, EIF3A, ELAVL1, ELAVL4, ELMO1, EMILIN2, EMX2, ENO4, ENOX2, ENTREP2, EPB41L3, EPC1, EPHA6, EPHB6, EPPK1, EPS15L1, EPS8L2, ERBB4, ERICH3, ESS2, ETS1, ETV1, EVC2, EXOC7, EXTL2, F13B, F5, FABP9, FADS1, FAH, FAM135B, FAM13A, FAM171B, FAM193A, FAM47A, FASN, FBN1, FBN2, FCRL2, FEV, FGF14, FGGY, FIBCD1, FLNC, FLT1, FLVCR2, FMN2, FMO1, FNDC7, FOLH1, FOXRED2, FPGT-TNNI3K, FRAS1, FREM1, FREM3, FRG2C, FRMD4B, FRMD7, FRMPD2, FRMPD4, FRRS1, FRYL, FSIP2, FSTL1, FUNDC1, FYB2, GAB2, GABRA2, GABRA4, GABRB2, GAL, GALNT12, GALNT13, GALNT5, GALNT9, GAS2L1, GAS2L3, GBP5, GET1, GGN, GHRHR, GK2, GLB1L3, GLDN, GLI2, GLIS1, GMPR, GOLGA6A, GOLGA6L10, GOLGA6L2, GPC3, GPHN, GPR158, GPR26, GPX6, GRB10, GRIA2, GRID2IP, GRIK1, GRIK3, GRK5, GSDMC, GTF2IRD1, GTF3C1, GTF3C2, GTF3C3, GUCY2F, GXYLT1, GYPC, GZMH, HAPLN2, HAUS6, HBD, HDAC11, HDAC8, HDAC9, HECTD1, HECTD4, HECW1, HELZ2, HEPACAM, HES3, HFM1, HGD, HIVEP1, HJV, HLA-DRB5, HMCN2, HNF4G, HOXA9, HRNR, HSD17B1, HSD17B12, HSD17B4, HSF2BP, HSF5, HTR2C, ICE1, IDUA, IFT122, IFT140, IFT56, IFT80, IGSF1, IKBKB, IKBKE, IKZF1, IL18RAP, IL20, IL3RA, IL6ST, ILF2, INTS10, IRF7, IRF8, IRS4, ISL1, ISLR2, ITGA4, ITGAE, ITGB1BP1, ITPR1, JAKMIP3, JKAMP, JMJD7-PLA2G4B, JPH4, KALRN, KCNA10, KCNC2, KCNH4, KCNH7, KCNIP4, KCNV1, KCTD8, KDR, KEAP1, KIAA2012, KIF20B, KIF26B, KIF3C, KIF5A, KIF6, KIR2DS4, KL, KLB, KLHL6, KLHL7, KLKB1, KPNB1, KRABD4, KRT12, KRT28, KRT81, KRTAP5-11, KRTAP5-9, KRTAP8-1, LAMA2, LARP1, LARP7, LCN8, LCP2, LGALS9, LHFPL3, LHX1, LILRA4, LILRB2, LIN28A, LINGO2, LMAN2, LMX1A, LOC100533997, LONRF3, LPA, LRCH4, LRP1, LRP1B, LRP2, LRPPRC, LRRC52, LRTM3, LRWD1, LSP1, LTBP1, LTBP3, LVRN, LYST, LYZL1, LYZL2, MACF1, MADD, MAGEE2, MALRD1, MAP2K1, MAP2K5, MAP3K1, MAP3K15, MAP3K4, MAPK10, MAST1, MASTL, MBD6, MC1R, MDGA2, ME2, MED10, MED23, MEI4, MEIG1, MELTF, METTL8, MFAP1, MFAP5, MFSD1, MGAM, MGAT3, MICAL3, MINDY3, MIOS, MKRN3, MLLT3, MMP8, MMUT, MNX1, MORC1, MORC2, MPDZ, MPRIP, MROH2B, MRPL3, MRPS7, MSH4, MSR1, MSTO1, MT-ATP6, MT-CO2, MT-CYB, MTAP, MTHFD1, MTMR14, MUC12, MUC17, MUC19, MUC5AC, MUC5B, MXRA8, MYCBPAP, MYH1, MYH13, MYH8, MYLK3, MYO18B, MYO3A, MYO5C, MYO7B, MYO9A, MYOC, MYOZ2, NAP1L2, NAP1L4, NAPB, NBPF12, NBPF15, NCAM1, NEBL, NECTIN1, NEDD4, NEK1, NFATC2, NIBAN1, NIBAN3, NIN, NIPBL, NIPSNAP1, NKD2, NLN, NLRC4, NLRP5, NPEPPS, NPHS1, NR1H3, NRCAM, NRK, NRXN1, NTM, NTN1, NTRK3, NUDT17, NUP205, NUP54, NXF1, NXPE2, NXT2, OBSCN, OCA2, OCM2, OGDHL, OLAH, OR10AG1, OR11H2, OR13C2, OR13C5, OR2F2, OR2J2, OR2T8, OR3A2, OR4C12, OR4D2, OR4K1, OR4M1, OR4N2, OR51Q1, OR52E8, OR5A1, OR5B17, OR5H1, OR5H15, OR5K3, OR5M3, OR5M9, OSGIN1, OTOG, OTOL1, P2RY8, P4HTM, PABPC4, PADI2, PADI6, PANK4, PARP12, PARP4, PARP8, PBX1, PCDH15, PCDH17, PCDH8, PCDHA7, PCDHB10, PCDHB5, PCDHB8, PCDHGA1, PCDHGA2, PCDHGB2, PCDHGB7, PCSK7, PCSK9, PDCD4, PDE4B, PDE4D, PDGFB, PDGFRA, PDK1, PDLIM5, PDPR, PDZRN4, PGA4, PHF14, PHLPP2, PI4KA, PIGX, PIPOX, PKD1L2, PKD1L3, PKIA, PLA1A, PLCB3, PLCH1, PLCL1, PLD1, PLEK2, PLEKHA5, PLEKHA6, PLEKHD1, PLEKHG4B, PLET1, PLPP4, PLPPR5, PLXNA4, PLXND1, PMEPA1, PNLIP, PNPLA6, PNPLA7, POF1B, POLE, POLR2J3, POMP, POTEC, POU3F3, POU5F1, PPDPFL, PPFIA1, PPFIBP2, PPP1R9B, PPP2R2C, PPP4R3B, PRAMEF19, PRKAR1A, PRKG2, PRKN, PRR11, PRR29, PRSS12, PSG11, PSMC4, PSMD7, PSTPIP1, PTPRB, PTPRD, PTPRE, PTPRK, PTPRT, PUS7, PXDNL, PYGM, PYHIN1, RAB3B, RAC3, RAD23B, RAG2, RALGAPA1, RAPGEFL1, RASA3, RASL12, RB1CC1, RBKS, RBM19, RC3H1, RCN1, REC114, REG1A, REG1B, RELN, RERGL, REXO5, RGPD4, RHEX, RHOQ, RIC1, RIMS1, RNF175, RNF180, RNF19A, RNF19B, RNF213, RNF216, RNPS1, ROBO2, ROBO3, RPH3A, RPL10L, RXFP2, SAMD9, SAMD9L, SAP30BP, SARDH, SAT1, SATB2, SCARB1, SCFD2, SCN2A, SCN4B, SCNN1B, SEC23A, SEMA3D, SEMA4C, SEMA4D, SERHL2, SERPINB2, SETBP1, SEZ6L, SFSWAP, SH2D3C, SH3BP4, SHISA9, SHMT1, SHOC1, SHROOM2, SI, SIDT1, SIGLEC1, SIX2, SLC12A1, SLC12A6, SLC12A9, SLC15A1, SLC17A3, SLC17A6, SLC18A3, SLC22A15, SLC22A8, SLC22A9, SLC23A1, SLC26A4, SLC27A1, SLC28A2, SLC28A3, SLC2A14, SLC38A10, SLC41A3, SLC45A1, SLC4A10, SLC5A12, SLC5A4, SLC5A5, SLC5A7, SLC6A6, SLCO4C1, SLIT2, SLX4IP, SMOC2, SNTG1, SNTG2, SNX15, SORCS1, SORCS3, SP140, SP3, SPAG5, SPAST, SPATA31A6, SPATA31D1, SPATA33, SPI1, SPIN1, SPRR2B, SPTA1, SPTBN1, SPTBN5, SRP54, SRPRA, SSH3, SSUH2, SSX1, ST7L, STAC, STAG2, STEAP1, STK11IP, STOX1, STPG2, STRA6, SUCLG1, SUV39H2, SV2A, SVEP1, SYCE1, SYCP1, SYN3, SYNE2, SYPL2, SYTL2, SYTL4, SYVN1, TAMALIN, TAOK2, TAPT1, TARM1, TBC1D24, TBX2, TBX22, TCEA3, TCHHL1, TCTN1, TDP1, TDRD9, TECTA, TENM1, TENM3, TENM4, TERT, TESPA1, TEX2, TEX44, TF, TFAP2A, TFAP2B, TFEC, TGFB3, TGFBRAP1, THADA, THNSL2, THSD7A, TIE1, TLK1, TMC4, TMEM131, TMEM225, TMEM232, TMEM245, TMEM44, TMEM63B, TMEM63C, TMTC4, TNRC18, TNXB, TONSL, TOPAZ1, TP53, TP53I11, TPH1, TRAF6, TRAM2, TRAPPC11, TRAPPC6B, TRIM48, TRIM49C, TRIM5, TRIM51G, TRIM58, TRIML1, TRMO, TRPA1, TRPC4AP, TRPM1, TRPV1, TRPV3, TSR3, TTC8, TTF2, TTI1, TTN, TUB, TUBA1B, TUBA3D, TULP2, TXLNB, TXNL4B, UBAP2, UBE2QL1, UBE3B, UBQLN1, UBR4, UBR5, UBXN2B, UFD1, UGT1A7, UGT2A3, UGT3A2, UNC13C, UNC79, UNC93A, USH2A, USP49, USP53, USP9X, UTP11, UTS2R, VAC14, VCAN, VIP, VPS13A, VPS13B, VRK3, VSTM2A, VSTM4, VWA3B, VWA5B1, VWF, WAC, WASHC2C, WASHC5, WASL, WDFY4, WDR17, WDR64, WDR72, WNT2, WSCD2, XIRP2, XYLT1, ZAR1L, ZBBX, ZBP1, ZBTB35, ZBTB45, ZC3H11A, ZC3H14, ZCCHC12, ZCCHC17, ZDHHC11, ZDHHC5, ZFHX4, ZFP41, ZFP91, ZIC1, ZIC3, ZMYM4, ZNF154, ZNF175, ZNF212, ZNF214, ZNF248, ZNF26, ZNF285, ZNF331, ZNF366, ZNF407, ZNF479, ZNF525, ZNF536, ZNF611, ZNF622, ZNF624, ZNF679, ZNF716, ZNF721, ZNG1B, ZP4
